Paper: PMC7118327
Source: Rummagene, which extracts columns of genes from supplementary tables. Genes are given as human symbols even where the study used another organism, and not in the table's order.

Column: zgfazz-23-3-150.nxml--Molecular_alterations
Caption: 60例患者中26例用高通量杂交捕获法同时进行了NGS，其中21例（80.1%）有遗传变异。发现12例PD-L1表达阳性的患者中，有5例发生了EGFR基因突变，其中第19号外显子突变3例，第21号外显子突变2例，PD-L1表达与EGFR基因突变无相关性（P=0.233 > 0.05），见图 2。另外14例PD-L1表达阴性的病例中，有10例发生了EGFR基因突变，其中第19号外显子突变5例，第21号外显子突变5例。KRAS及MET基因突变例数各3例，PD-L1全部表达阳性，而且表达均为TPS≥50%强阳性。2例BRAF突变的患者，PD-L1表达均为阴性，2例ROS1基因融合患者中，PD-L1表达阴性及阳性各1例。3例ALK基因融合患者中，有PD-L1阳性表达2例。KRAS、ROS1、BRAF、MET及ALK基因异常由于病变例数少，无法进行统计学处理。EGFR、KRAS、ROS1、BRAF、MET及ALK基因异常情况与PD-L1表达关系见**表 2**  PD-L1表达与NGS检测中基因异常结果的关系The relationship between the expression of PD-L1 and the molecular alterations of NGSEGFR exon 19EGFR exon 21KRASROS1BRAFMETALK
Genes (6): ROS1, MET, ALK, BRAF, EGFR, KRAS
